Paper: PMC12675399
Source: Rummagene, which extracts columns of genes from supplementary tables. Genes are given as human symbols even where the study used another organism, and not in the table's order.

Column: Table1.xlsx-Sheet3-Unnamed_1
Genes (344): A2M, ABAT, ABCB6, ABI3BP, ACAN, ACAT1, ACE, ADA2, ADAMDEC1, ADAMTSL4, ADGRF5, ADGRG2, ADIPOQ, AHCY, AHDC1, ALCAM, ALDOA, ALDOB, ALDOC, ALPL, ANPEP, ANTXR1, AOC3, APCS, APLP1, APOC3, APOD, APOF, APOM, APP, ARHGEF37, ARSA, ASPSCR1, ATP5F1A, ATRN, AXL, AZGP1, B2M, B4GAT1, BASP1, BBS4, BLMH, BLVRB, BST1, BTD, C1QTNF3, C6, C7, CA1, CACNA2D1, CADM1, CAT, CBLN4, CCL5, CCN2, CCN3, CCN5, CD109, CD163, CD248, CD44, CD58, CD59, CD5L, CD84, CD93, CD99, CDH2, CDH5, CDHR5, CDON, CDSN, CEP135, CERT1, CFAP47, CFHR5, CHAD, CHGB, CHL1, CHRDL1, CILP2, CKM, CLSTN1, CNDP1, CNTN1, CNTN3, CNTN4, COL11A1, COL11A2, COL18A1, COL19A1, COL1A1, COL1A2, COL2A1, COL3A1, COL5A1, COL6A1, COL6A3, COMP, CP, CPB2, CPQ, CR1, CR2, CRLF3, CRP, CSF1R, CST3, CTSS, CYCS, CYFIP1, DKK3, DLST, DPEP2, DPP4, DSC1, DSC3, DSP, ECM1, EDNRB, EEF2, EFEMP1, ENPEP, ENPP2, EPHA4, EXTL2, F12, F9, FAM135A, FAM3C, FAP, FBN1, FCAMR, FCGBP, FGFBP2, FGFR1, FGFR4, FGL2, FMOD, FSTL1, FUCA1, FUCA2, GGH, GLIPR2, GMDS, GOLM1, GOT1, GPD1, GPLD1, GPNMB, GPX3, GRN, GSR, GSS, GSTO1, GUCA2A, GULP1, H6PD, HADHB, HAPLN1, HEG1, HGFAC, HLA-A, HLA-B, HNRNPA2B1, HPR, HRNR, HSPA4, HSPA5, HSPA6, HSPG2, HYAL1, HYI, ICAM1, ICAM2, ICAM3, ICOSLG, IDS, IGDCC4, IGF2R, IGFBP1, IGFBP2, IGFBP5, IGFBP6, IGLL1, IGLL5, IHH, IL6R, IL6ST, INHBC, IQGAP1, IQGAP2, ITGA7, ITGB1, ITPR2, JCHAIN, KIF26A, KIR2DL3, KIT, KRT1, KRT5, KRT8, KRT9, L1CAM, LAMB1, LAMP1, LAMP2, LBP, LDHA, LDHB, LDHC, LGALS3BP, LRP1, LSAMP, LTA4H, LTBP1, LUM, LYZ, M6PR, MAP2K7, MAPKBP1, MAPRE2, MARCKS, MASP1, MASP2, MBNL1, MBP, MDH1, MEGF10, MEGF9, MERTK, MET, MMP2, MMRN1, MMRN2, MRC2, MSN, MST1, NAGPA, NBL1, NCAM1, NCAM2, NECTIN1, NEO1, NID1, NIF3L1, NOTCH1, NOTCH2, NPTXR, NRCAM, NRP1, NRP2, NTM, NTRK2, OAF, OGN, OLFM1, OLFM2, OMD, PCSK1N, PEAR1, PEPD, PFAS, PGLYRP1, PI16, PIPOX, PKM, PLD4, PODXL, POSTN, PPBP, PRAM1, PRDX2, PRG4, PRNP, PSMD2, PTGDS, PTK7, PTPRJ, PTPRS, PTPRZ1, PVR, RARRES2, RASSF5, RNH1, RPLP2, RPUSD4, RTN4RL2, SELENBP1, SELL, SELP, SERPINA11, SERPINA3, SERPINA5, SERPINA6, SERPINA7, SERPINB1, SERPINF1, SERPINF2, SERPING1, SGSM2, SH3BGRL3, SHBG, SHROOM3, SLC38A10, SLURP1, SOD1, SOD3, SPARC, SPARCL1, SPINK1, SPN, SPP1, SPP2, SRGN, SSC5D, TAGLN2, TALDO1, TBC1D30, TBC1D4, TFF3, TFRC, TGM2, TGOLN2, THBS1, THBS4, TIMD4, TIMP1, TIMP2, TNC, TNXB, TRIO, TTR, TXNDC15, UBB, VCAM1, VNN1, WDR1, WFDC2, ZFHX3, ZG16, ZNF639, ZNF846, ZPR1
